Paper: PMC13773886
Source: Rummagene, which extracts columns of genes from supplementary tables. Genes are given as human symbols even where the study used another organism, and not in the table's order.

Column: 41389_2026_643_MOESM1_ESM.xlsx-Table_S1_Screen_HITS-Unnamed_2
Genes (74): COG3 AGO3 PSMA6 AGO1 ELAVL1 COX6B1 EIF4G1 PMPCB RPL13A MRPL50 RPL3L NXT2 NXT1 ATP5MC1 ATP5F1D LETM1 UQCRC1 HSP90AB1 DDB1 DCAF1 AGO4 CNOT6L STX18 UBA7 KMT2C RPS20 GLE1 SLC25A37 MRPL17 HSPA1B AGO2 SPSB3 SUPT5H RPL3 COX6B2 NDUFA11 CNOT6 ELAVL2 RPL34 PSMA5 KMT2D GMNN HSP90AA1 SHF NDUFB1 PRPF19 PPP2R1A ATP5MC2 COG7 MRPL28 RBX1 RPS6 TUFM NDUFS1 RBBP5 ELAVL3 ELAVL4 PPP2R1B UBA1 ATP5MC3 EIF2S2 ATAD1 PEBP1 GABARAP LETM2 CXXC1 NDUFA10 PSMC4 EIF4G3 NDUFV2 MRPL2 SLC25A28 NSA2 EIF3I

Column: 41389_2026_643_MOESM1_ESM.xlsx-STRING-Table_S9_HITS_with_protein_interactions_that_can_be_targeted_with_FDA-approved_drugs
Genes (8): ELAVL3 GABARAP PSMC4 PEBP1 SHF UQCRC1 DCAF1 NDUFA11

Column: 41389_2026_643_MOESM1_ESM.xlsx-STRING-Unnamed_1
Genes (7): BECN1 SAMHD1 MT-CYB GFAP SKP1 USP14 PDGFRA
